Paper: PMC6988340
Source: Rummagene, which extracts columns of genes from supplementary tables. Genes are given as human symbols even where the study used another organism, and not in the table's order.

Column: 12902_2020_493_MOESM4_ESM.xlsx-Targets_biomart_BED-Gene_name
Caption: adenoma gwas” and “tumour suppressor genes” on 15th of May 2018, a list of **4**  Additional file 4. Excel spreadsheet with the list of genes used for targeted PA genetic marker search
Genes (399): PCYT1B, MDGA2, CRHR1, RPTN, KIF11, EPHA8, MET, SDHC, TSC2, NFRKB, SPHKAP, SH3GL1, LAPTM4B, CDH1, CSH1, JMJD1C, RACK1, SOD1, SLC35E3, PIEZO2, SHPRH, TMCC1, BMPR1A, FOXP2, CABLES1, DNMT3B, ITGA3, BCOR, PRPF40A, FLT3, CARD11, FOLR1, CAPN1, CDH10, HIP1R, CASKIN1, GADD45G, WWOX, PARVB, ZC3H8, C1orf53, SOCS1, EFNB3, HMGA1, POMC, SLIT2, SPTA1, CTNNB1, B3GAT3, TOMM70, TNFRSF21, CTSE, MPL, TSHB, HMGA2, MGP, PNMA8A, FGFR2, ZFYVE9, PROCA1, B3GALT2, SMARCB1, SLC44A1, SUSD2, PRKACA, BHLHE22, NDST2, LIMD2, DRD1, RNF157, RBBP6, OR51B4, LAMB1, SOX2, SMAD4, SSTR2, SMAD1, TBC1D23, RAP1B, AP1B1, ADAD2, PKD1, GRM7, CCND3, CDKN2C, BARD1, CSH2, AKT2, NHLRC1, FSHB, MGMT, SSTR1, FHIT, KDR, KDM5A, EPPK1, KAT5, MEN1, AKT1, PLCL1, DDHD2, SV2C, HOOK3, SNRPB, SSTR5, TLN2, COL19A1, PPARGC1B, ITPRID1, APOA5, ATAD3B, SSTR4, TH, SP100, COX5A, EZH2, EXOC6B, TMC6, SLC4A9, BRCA2, GHR, FIG4, PRKAR1A, SMC3, RXRG, SMARCA4, ARID2, REXO4, RHOQ, LRFN5, GNAS, RASSF1, MITF, CDC73, GHRHR, BFSP2, CDC25B, CACNG3, TESC, MARCHF6, PRDM2, ROPN1L, GRB10, PAX8, NPM1, TESK1, PCDH11X, RUFY2, ATM, ASS1, AHR, ETV6, SLC38A4, GRIN2B, PPP3R2, CSF1R, PRKCD, POU1F1, FANCD2, SDHD, TNMD, CDKN1B, SUPT5H, ZNF438, DNMT3A, TMEM161B, COL3A1, GADD45B, PDGFRA, UBQLN2, PRCC, MGME1, NFXL1, DICER1, CCR10, SMAD2, UBR4, DNMT3L, FAM171A1, SH3BP4, CRTAC1, NRAS, CDKN2B, CCND1, AOX1, PDGFD, CHUK, CDK18, FOLH1, ATAD5, KCNJ6, HTT, MAN1A1, ERBB2, CCNA1, ATP2B3, PTEN, OR5M1, GNAQ, ABCB8, NLN, CREBBP, DLK1, PTPRO, STAC2, LAMA2, HNF1A, RASSF3, DOCK9, AURKA, ASCC2, GHRH, CRTC3, SERPINB5, MAGEA3, DYNLT3, APC, ZC3H3, POT1, MKI67, SPTBN5, SIN3A, IDH1, DACT3, TRIP12, MYH7, RP1, PCDH15, PROP1, ZNF850, DHRS1, LHB, ABL1, GRK3, KDM2B, HK2, NDRG4, TP53, GNRHR, GH1, TTLL4, PLA2G6, SMO, MAPK8IP3, MTMR3, CDH23, HBP1, VPS13B, STIL, PLAGL1, BAG1, CHTF18, KIT, CDKN2A, FBXW7, ZBTB10, TMEM87A, PPARG, NONO, MUC15, SRC, ATPAF2, SCYL1, DNMT1, TMEFF1, ABCB6, PYGM, CACNA2D4, GNA11, VHL, PTPN11, ZFYVE26, HGF, SMC1A, GPR101, CDKN1A, EIF4G1, RYR1, ACTN4, JAK3, PRKAA2, RNASEH1, PIK3CA, PIWIL1, PODN, EMC9, TRHR, CACNA1H, CDK4, EP300, GJA3, SDE2, PRR12, TGFBRAP1, ROCK1, HSPA8, C2CD3, USP8, SEC14L2, ZP4, NPTXR, ATP6V0A1, RB1, HRAS, CYLC1, TCF7L2, STK11, IARS1, LRP5, CNTNAP1, PDE8B, KLHL4, QRSL1, FGFR4, TGFB1, PHLDB1, NDOR1, ALG8, IFT54, PKD1L1, PCNT, SETBP1, JPH2, CDH13, ALK, DNAJB5, CDH11, BRCA1, ANO2, KIF3C, PDE11A, SETD2, NR3C1, SLC5A10, ATAD2B, EGFR, CELSR1, SLC26A4, SORCS1, SSTR3, BRAF, EPRS1, KEL, TGFBR2, ABCA10, NOTCH1, POU5F1B, VPS13D, JAK2, BRD1, CHRM3, NTRK1, SUCLG2, PIP5K1A, RNF135, MRPS25, SUPV3L1, AIP, WIF1, TMEM62, RTEL1, PGK1, NAV2, SPRY4, BMP4, CDK10, P4HA1, HEPN1, PRDM1, PHKB, GLI1, MTRR, SNRNP200, NFKBIE, NDUFA9, KRAS, ATF7IP2, TSC1, ZNF41, TFR2, MYBPH, KIF5A, RET, MLH1, SSR3, TTN, RBBP8, DRD2, ODAD2, GTF3C2, NGFR, DMD, ATR, TFE3, MLF1, ATP1A1, POMT2, MMP9, ENTPD6

Column: 12902_2020_Article_493.nxml--Ref_Alt_allele
Caption: SNPs as the top candidates possibly contributing towards characteristics and development of PA (Table **2**)  Candidate variants from targeted SNP analysisZFYVE26JPH2OR5M1NPTXRHRASCDH23
Genes (25): RGS14, SANBR, PTPRK, ZNF320, USP35, CEP57L1, AHNAK, APC, MED24, NKAPD1, CST1, ITGAX, ENPP1, NIT2, PLEKHA7, DMXL1, AK9, C5, TPCN1, CLMN, ALKBH8, ASB12, EIF3A, PRSS41, SLC7A2

Column: 12902_2020_Article_493.nxml--Gene
Caption: SNPs as the top candidates possibly contributing towards characteristics and development of PA (Table **2**)  Candidate variants from targeted SNP analysisZFYVE26JPH2OR5M1NPTXRHRASCDH23
Genes (6): OR5M1, NPTXR, ZFYVE26, JPH2, HRAS, CDH23
